Paper: PMC11612375
Source: Rummagene, which extracts columns of genes from supplementary tables. Genes are given as human symbols even where the study used another organism, and not in the table's order.

Column: main.nxml-Table_1-Gene
Genes (6): HMGCR, HMOX1, LDLR, PCSK9, SREBF1, SREBF2

Column: main.nxml-Table_2-Antibody
Genes (7): ABCA1, AKT1, HMOX1, ICAM1, KEAP1, LDLR, NPC1L1
